Source: Rummagene, which extracts columns of genes from supplementary tables. Genes are given as human symbols even where the study used another organism, and not in the table's order.

Genes (6): DDX23 NUS1 SCN3A TUBA1A TUBB2B WFS1
Column: fcae142.nxml-Table_1-Gene

Genes (5): AFF2 BOC CCDC82 GPR37L1 TAF1
Column: fcae142_supplementary_data.docx-1-Unnamed_3

Paper: PMC11073749
